Paper: PMC3110165
Source: Rummagene, which extracts columns of genes from supplementary tables. Genes are given as human symbols even where the study used another organism, and not in the table's order.

Column: pntd.0001157.s002.doc-0-Gene_target
Caption: of this analysis for the whole data set are provided in the online archive (**Table S2**)  Shown are scores and P-bases. (DOC)  Click here for additional data file
Genes (11): HRK, IDO1, PMP22, PRKAG1, TFF3, HBE1, CCL23, QPCT, PI3, SOS1, RNASE2
